Paper: PMC9412614
Source: Rummagene, which extracts columns of genes from supplementary tables. Genes are given as human symbols even where the study used another organism, and not in the table's order.

Column: pharmaceuticals-15-00940.nxml--Formula_Code
Caption: VS of various glycerosomal formulations varied between 110.23 to 321.51 nm, as evident in **Table 1**  Composition of Different Coded formulations with their responses in Central Composite Design for optimization of QTF loaded GLSMsGlycerol conc (w/v%) (X1)G1G2G3G4G5G6G7G8G9
Genes (6): BAG6, C6orf47, CLIC1, GPANK1, MSH5, PRB3
